Paper: PMC3178059
Gene lists read by software from the paper's tables and supplementary files (Rummagene). Names were converted to human gene symbols, whatever the organism studied; row order is not kept.

Column: bbr042.nxml--Human_Gene
Caption: to illustrate how PAINT compares those two high-throughput methods for annotation inference, summarized in **Table 2**  GO annotations inferred for different human genes by InterPro2GO, Compara and PAINTSOD1CCBPCCSPGM1PGM5
Genes (5): PGM1, SOD1, PGM5, HP, CCS
